Source: Rummagene, which extracts columns of genes from supplementary tables. Genes are given as human symbols even where the study used another organism, and not in the table's order.

Genes (5): MUC2 KRT7 MUC5AC CDX2 MUC6
Column: 13304_2022_Article_1360.nxml--Unnamed_0
Caption: The majority of cases (68/115; 59%) showed a CK7/CK**2**  Immunohistochemical markers and Siewert AEG Classification and WHO 4th edition classificationAEG ICDX2NegativePositiveCK7CK20MUC2MUC5ACMUC6

Paper: PMC9852148
